Paper: PMC11891687
Gene lists read by software from the paper's tables and supplementary files (Rummagene). Names were converted to human gene symbols, whatever the organism studied; row order is not kept.

Column: mmc1.xlsx-S3-Table-S3_Differentially_expressed_genes_of_ICI-clusters_in_the_TCGA_cohort
Genes (116): LMO3, CXCL9, ALPL, LRRC31, SLC22A3, FOXM1, SERPIND1, CDCA3, SCGB2A1, HSD17B6, MGP, BIRC5, HABP2, LAG3, CXCL10, HLF, APOD, AQP4, CCNB2, ADAMDEC1, CXCL13, GJB1, DMBT1, MYH11, ALOX15B, SFTPD, AQP1, TPX2, UCHL1, SCGB1A1, CD1C, MELK, FOXA2, CCNB1, TROAP, CYBRD1, ABCA3, NKG7, S100P, CPS1, SELENBP1, RNASE1, SFTPC, GGH, WIF1, FGB, TMEM100, CCL5, CD1E, KIFC1, CD207, TMPRSS2, FCGBP, CDKN3, CPB2, LPL, HHLA2, CD1A, MYBL2, GZMH, C7, MMP12, ADH1B, C1orf116, CLDN18, GZMA, MMP28, HOXD1, NR3C2, ROS1, MALL, AGER, AQP3, CEP55, PTPN13, SCNN1B, TOP2A, OGN, C4BPA, CDCA8, MCM10, RRM2, SPINK5, CACNA2D2, PRAME, DPP4, CTSE, PIGR, FMO5, CXCL14, FCER1A, CRYM, CDC20, GPC4, CPA3, AZGP1, UBE2C, CHRDL1, APOH, KCNJ15, STEAP4, AURKB, HPGD, CYP4B1, MFAP4, CEACAM6, SFTPB, GZMB, PBK, MAGEA6, IFNG, FOLR1, SCTR, PGC, SLC34A2, PLA2G1B

Column: mmc1.xlsx-S3-Unnamed_9
Genes (47): SLC22A3, CYP4B1, CPA3, ADH1B, SFTPC, SPINK5, MMP12, PGC, SCGB1A1, CPB2, GREM1, LRRC31, SCTR, CACNA2D2, HLF, SFTPB, PLA2G1B, CDC20, C7, MMP9, FOXM1, SELENBP1, C1orf116, ALPL, TPX2, HPGD, LAMP3, SFTPD, COL11A1, DMBT1, TNNT1, UBE2C, CTSE, AGER, MMP1, FOLR1, HSD17B6, MAGEA6, LMO3, CLDN18, CD207, WIF1, C4BPA, CD1C, FCER1A, PIGR, AQP4

Column: mmc1.xlsx-S3-Unnamed_18
Genes (6): CXCL13, GZMA, GZMB, GZMH, NKG7, CXCL9

Column: mmc1.xlsx-S4-Table-S4_ICI_signature_genes_A_and_B
Genes (122): UCHL1, LRRC31, CPS1, SELENBP1, CPB2, HSD17B6, APOD, MFAP4, FOXM1, S100P, CHRDL1, C7, SCGB1A1, TOP2A, CXCL9, FCER1A, HLF, SLC34A2, C4BPA, CYP4B1, C1orf116, MYH11, CYBRD1, GPC4, GZMA, CLDN18, HOXD1, SFTPC, HPGD, GJB1, ADAMDEC1, KCNJ15, PGC, SCGB2A1, AQP4, MMP1, SCNN1B, LMO3, MALL, MMP12, CTSE, GZMB, CPA3, FGB, STEAP4, HHLA2, CEACAM6, ROS1, CD207, APOH, TMPRSS2, PLA2G1B, DMBT1, AURKB, MMP28, MGP, AZGP1, TROAP, CCNB2, MAGEA6, CXCL14, CEP55, SERPIND1, ALOX15B, KIFC1, CDCA8, CD1C, BIRC5, UBE2C, FMO5, WIF1, CXCL13, CCL5, CCNB1, MMP9, FOXA2, ALPL, AQP3, IFNG, CD1A, GZMH, LPL, GREM1, RNASE1, NR3C2, MELK, MCM10, CDCA3, SFTPD, LAG3, FOLR1, ADH1B, FCGBP, LAMP3, SPINK5, CD1E, CDKN3, SFTPB, RRM2, SCTR, TNNT1, SLC22A3, PTPN13, CACNA2D2, CDC20, MYBL2, PBK, COL11A1, TPX2, ABCA3, CXCL10, DPP4, OGN, PRAME, NKG7, CRYM, PIGR, AGER, AQP1, HABP2, GGH, TMEM100
